Paper: PMC12552703
Source: Rummagene, which extracts columns of genes from supplementary tables. Genes are given as human symbols even where the study used another organism, and not in the table's order.

Column: 41598_2025_Article_20997.nxml-Table_1-Genes
Genes (7): PSMD2 CASP1 PIK3R5 BMX ACIN1 AVEN PSMC3

Column: 41598_2025_20997_MOESM1_ESM.docx-0-Table_S1_Genes_of_PRGs_PANoptosis-related_genes
Genes (277): STK26 ZNF304 LY96 CHMP2B IRAK1 MAPK3 MAPT PPP3CA PSMA7 IL1B BCAP31 BBC3 IKBKG PSMA8 PSMB5 CHMP6 TJP2 CASP8 DFFA CAV1 PSMA4 ATM CHP1 KPNB1 PSMC3 PIK3R5 BIRC3 PSMD10 APPL1 H1-4 PIK3CG CHMP7 ENDOG FADD PRKACA H1-3 YWHAQ C1QBP BCL2L1 LMNA FASLG PSMD14 PLEC DBNL ADD1 PRKCQ NTRK1 APC AIFM1 CHUK HMGB1 CYCS APIP TNFRSF10D PSMB2 PMAIP1 PSMA5 PIK3R3 IRF1 NGF IL3RA YWHAB IL1RAP RELA DIABLO LMNB1 NTRK2 CLSPN PRKX IRF2 IL18 OPA1 CHP2 BCL2 BID PSMD12 PSMC2 PDK4 TP63 CHMP4B DSG3 H1-1 CHMP4C CASP6 IRAK2 PKP1 TICAM1 PSMD1 MAPK8 YWHAG STAT3 GSDME TRAF2 TRADD AVEN PSME2 AKT1 PSMB1 CASP3 PRKACG PIK3R2 PSMF1 ACIN1 MYBBP1A MAP3K7 CHMP4A ELANE SIK1 TJP1 IKBKB PPP3CC PPP3R2 TNFRSF10C TNFRSF1A PRKAR2A PSMB3 PSMD3 TFDP1 ARHGAP10 PSMB7 IL1R1 NMT1 TLE5 PPP3CB MTOR SRC CEACAM5 BMX YWHAH H1-0 CHMP3 PSMB11 STK24 CASP4 TP53 PPP1R13B E2F1 CARD8 ENDOD1 IRAK4 PSMD2 ITGB1 TLR3 XIAP PSMA1 UBB HMGB2 CHMP2A PRKCD DSP DCC DSG1 TNF YWHAZ PIK3R1 GAS2 PTK2 MCL1 KPNA1 PRKACB SEPTIN4 RPS27A OMA1 PSME1 ROCK1 GSDMD STK11 BRMS1 DYNLL2 CRYBA1 MAPK1 PTRH2 PIK3CB TFDP2 CASP5 NFKB1 BIRC2 PSMC6 CASP9 NFKBIA IL1A PIK3CD MLKL BAK1 PSMD11 CSF2RB H1-5 PSMD6 CAPN2 UBC UNC5B TNFRSF10B GZMB PRKAR2B SEM1 CDH1 PPP3R1 CHEK2 NOTCH1 APAF1 IL3 TP53BP2 DFFB TSC2 BMF CTNNB1 PSMD7 IRAK3 UNC5A PSMC5 PSMA6 MAP3K14 PIK3CA PSMA2 RIPK3 RIPK1 PSMB4 MAGED1 TP73 CASP7 FNTA CD14 PSMA3 DSG2 PSME3 PRKAR1A SPTAN1 MYD88 H1-2 PSMB9 DYNLL1 OCLN SFN DAPK2 PSMD9 CASP1 TICAM2 SATB1 PSMD5 TNFSF10 UBA52 PSMB10 DAPK3 DAPK1 TNFRSF10A TLR4 CAPN1 TLE1 CASP10 PSMC4 CFLAR BAD PSME4 PAK2 PSMB8 PSMD4 EXOG PSMB6 UACA PSMC1 SNAI2 ITGA5 PSMD13 GSN BAX VIM FAS AKT3 AKT2 YWHAE ANKRD13C CEACAM6 PRKAR1B DNM1L BCL2L11 PSMD8 CDKN2A

Column: 41598_2025_20997_MOESM1_ESM.docx-1-Table_S2_Genes_identified_by_SVM_Support_Vector_Machine_analysis_1
Genes (44): CASP5 ACIN1 PSMD2 APC PIK3R5 BIRC2 PTRH2 FADD PSMD3 LY96 LMNB1 MYD88 NOTCH1 AVEN PIK3CG CHMP2A IRAK3 CASP8 CASP4 PAK2 TNFRSF1A CHMP7 CASP9 CASP1 IL1RAP BAK1 TFDP1 NMT1 APAF1 APIP SFN PSME3 CARD8 BMX YWHAH PSMD12 PSMB5 TNFRSF10C HMGB2 TJP1 IL1R1 PSMC3 PPP3R1 FASLG

Column: 41598_2025_20997_MOESM1_ESM.docx-2-Table_S3_Genes_identified_by_RF_Random_Forest_analysis_1
Genes (12): PSMD2 CARD8 PPP3R1 NMT1 PSMB5 ACIN1 CASP9 CASP1 AVEN BMX PSMC3 PIK3R5

Column: 41598_2025_20997_MOESM1_ESM.docx-3-Table_S4_Genes_identified_by_LASSO_Least_Absolute_Shrinkage_and_Selection_Operator_regression_1
Genes (18): PSMD2 PSMD12 NOTCH1 PIK3R5 PSMC3 CHMP2A TNFRSF1A TNFRSF10C TFDP1 ACIN1 SFN BMX CASP1 CHMP7 TJP1 AVEN APC PSMD3

Column: 41598_2025_20997_MOESM1_ESM.docx-5-Table_S6_List_of_identified_transcription_factors_TFs_predicted_to_regulate_PRGs_and_associated_genes_7; 41598_2025_20997_MOESM1_ESM.docx-5-Table_S6_List_of_identified_transcription_factors_TFs_predicted_to_regulate_PRGs_and_associated_genes_15
Genes (41): ELK4 TFAP2A SOX17 TEAD1 FOXC1 SRF ACIN1 PAX2 NFIC BRCA1 STAT1 E2F1 BMX USF2 PSMC3 JUND JUN GATA2 CASP1 RELA MEF2A GATA3 TP63 STAT3 AVEN HOXA5 PRDM1 E2F6 YY1 ZNF354C NFYA POU2F2 CREB1 PIK3R5 HNF4A KLF5 SREBF1 HINFP EGR1 PSMD2 NR3C1
